Gene lists read by software from the paper's tables and supplementary files (Rummagene). Names were converted to human gene symbols, whatever the organism studied; row order is not kept.

Genes (19): OAS2 PFKFB4 STAT2 LAMP3 BCL2 STAT1 IFI27 IFI6 IRF7 MX1 ISG15 CD69 LUC7L3 IFIH1 DHX58 EIF2AK2 DDIT3 ATF3 PHF11
Column: 12864_2013_5528_MOESM9_ESM.xls-all_modules_table-Gene
Caption: highly enriched for genes associated to the response to virus biological process (Additional file **9**)  Additional file 9: List of PubMed articles on genes from the T cell gene networks associated with psoriasis risk. (XLS 37 KB)

Genes (24): FABP5 AKAP13 SMARCA5 LGMN TRIM38 LDOC1 YWHAG EXT1 TPMT VRK3 UTP3 PTGES3 TAF9 SPATS2L GPRIN3 MRPL47 TCP1 CTSZ TUBA3D TBL1X CNBP BZW1 TXNL1 LUC7L3
Column: 12864_2013_5528_MOESM3_ESM.xls-Additional_file_2-Unnamed_34
Caption: 4,512 genes, we identified a total of 20 different gene expression modules (Additional file **3**)  Additional file 3: Gene coexpression networks in in vitro activated T cells. 20 gene coexpression modules that resulted from weighted correlation network analysis applied to the complete microarray samples. (XLS 623 KB)

Genes (25): TRRAP BCKDHA DUSP1 HERC5 SP100 PHF11 CTH SP140 MAF KLF6 ETFB RORA ARID5B GLB1 CD69 RHBDD2 CCDC92 SCPEP1 ANXA5 BCL2 DNAJB9 BAX AIM2 TMEM156 SPATS2L
Column: 12864_2013_5528_MOESM2_ESM.xls-Additional_file_1-Unnamed_1
Caption: A total of 4**2**  Additional file 2: Differentially expressed genes in in vitro activated T cells. Complete list of genes with a Benjamini and Hochberg corrected p-value < 0.1 and absolute FCH > 1.2. Genes are classified in up-regulated or down-regulated and sorted by their statistical significance. (XLS 34 KB)

Paper: PMC4046651
